Paper: PMC4619927
Gene lists read by software from the paper's tables and supplementary files (Rummagene). Names were converted to human gene symbols, whatever the organism studied; row order is not kept.

Column: JIR2015-627125.nxml--Experimental_condition
Caption: culture medium, the irritant SDS (topical), or the allergen cinnamaldehyde (CA; topical) (Figure 4; **Table 1**)  Summary of results obtained after exposing skin and gingiva tissue equivalents to TNFα, an allergen (CA), or an irritant (SDS)SkinProinflammatory cytokinesIL-18TNFαSDSCACCL27LC migration chemokinesCCL2CCL5CCL20CXCL12General inflammatory mediatorsCXCL8IL-6
Genes (10): CCL20, CXCL12, CCL5, CCL27, CCL2, IL6, CXCL8, IL18, SDS, TNF
